Gene lists read by software from the paper's tables and supplementary files (Rummagene). Names were converted to human gene symbols, whatever the organism studied; row order is not kept.

Genes (8): BAG6 C6orf47 CLIC1 GPANK1 MSH5 PPT2 PRB3 WHR1
Column: fimmu-12-641819.nxml--Group; Table_1.DOCX-1-Group
Caption: Clec4F nanobodies revealed that 12 nanobodies were found to display excellent off-rates from Clec4F (**Table 2**)  Kinetic rate and equilibrium binding constants of the Clec4F nanobodies, measured using surface plasmon resonance on immobilized recombinant mouse Clec4F proteinG1G2G3G4G5G6G7G8G9G10G11G12G13G14

Paper: PMC7937711
